Gene lists read by software from the paper's tables and supplementary files (Rummagene). Names were converted to human gene symbols, whatever the organism studied; row order is not kept.

Genes (5): CD274, LGALS9, NECTIN3, PDCD1LG2, VSIR
Column: Table_2.XLSX-immune_signatures-Unnamed_1
Caption: pathway genes of immune signatures, pathways, and biological processes we analyzed are listed in **Supplementary Table S2**  Click here for additional data file

Genes (11): CD40, CD58, CD70, ICOSLG, SLAMF1, TNFSF14, TNFSF15, TNFSF18, TNFSF4, TNFSF8, TNFSF9
Column: Table_2.XLSX-immune_signatures-Unnamed_2
Caption: pathway genes of immune signatures, pathways, and biological processes we analyzed are listed in **Supplementary Table S2**  Click here for additional data file

Genes (10): BACH2, BANK1, BLK, BTLA, CD79A, CD79B, FCRL1, FCRL3, HVCN1, RALGPS2
Column: Table_2.XLSX-immune_signatures-Unnamed_3
Caption: pathway genes of immune signatures, pathways, and biological processes we analyzed are listed in **Supplementary Table S2**  Click here for additional data file

Genes (259): BMP1, BMP10, BMP15, BMP2, BMP2K, BMP3, BMP4, BMP5, BMP6, BMP7, BMP8A, BMP8B, BMPER, BMPR1A, BMPR1B, BMPR2, CCL1, CCL11, CCL13, CCL14, CCL15, CCL16, CCL17, CCL18, CCL19, CCL2, CCL20, CCL21, CCL22, CCL23, CCL24, CCL25, CCL26, CCL27, CCL28, CCL3, CCL3L1, CCL3L3, CCL4, CCL4L1, CCL5, CCL7, CCL8, CCR1, CCR10, CCR2, CCR3, CCR4, CCR5, CCR6, CCR7, CCR8, CCR9, CCRL2, CSF1, CSF1R, CSF2, CSF2RA, CSF2RB, CSF3, CSF3R, CX3CL1, CX3CR1, CXCL1, CXCL10, CXCL11, CXCL12, CXCL13, CXCL14, CXCL16, CXCL17, CXCL2, CXCL3, CXCL5, CXCL6, CXCL8, CXCL9, CXCR1, CXCR2, CXCR3, CXCR4, CXCR5, CXCR6, EPO, EPOR, HACL2, IFNA1, IFNA10, IFNA13, IFNA14, IFNA16, IFNA17, IFNA2, IFNA21, IFNA4, IFNA5, IFNA6, IFNA7, IFNA8, IFNAR1, IFNAR2, IFNB1, IFNE, IFNG, IFNGR1, IFNGR2, IFNK, IFNL1, IFNL2, IFNL3, IFNLR1, IFNW1, IL10, IL10RA, IL10RB, IL11, IL11RA, IL12A, IL12B, IL12RB1, IL12RB2, IL13, IL13RA1, IL13RA2, IL15, IL15RA, IL16, IL17A, IL17B, IL17C, IL17D, IL17F, IL17RA, IL17RB, IL17RC, IL17RD, IL17RE, IL17REL, IL18, IL18BP, IL18R1, IL18RAP, IL19, IL1A, IL1B, IL1R1, IL1R2, IL1RAP, IL1RAPL1, IL1RAPL2, IL1RN, IL2, IL20, IL20RA, IL20RB, IL21, IL21R, IL22, IL22RA1, IL22RA2, IL23A, IL23R, IL24, IL25, IL26, IL27, IL27RA, IL2RA, IL2RB, IL2RG, IL3, IL31, IL31RA, IL32, IL33, IL33R, IL34, IL36A, IL36B, IL36G, IL36R, IL36RN, IL37, IL38, IL3RA, IL4, IL4I1, IL4R, IL5, IL5RA, IL6, IL6R, IL6ST, IL7, IL7R, IL9, IL9R, ILDR1, ILDR2, ILF2, ILF3, ILK, ILKAP, NOCT, TGFA, TGFB1, TGFB1I1, TGFB2, TGFB3, TGFBI, TGFBR1, TGFBR2, TGFBR3, TGFBRAP1, TIPE1, TIPE2, TIPE3, TNF, TNFAIP1, TNFAIP2, TNFAIP3, TNFAIP6, TNFAIP8, TNFRSF10A, TNFRSF10B, TNFRSF10C, TNFRSF10D, TNFRSF11A, TNFRSF11B, TNFRSF12A, TNFRSF13B, TNFRSF13C, TNFRSF14, TNFRSF17, TNFRSF18, TNFRSF19, TNFRSF1A, TNFRSF1B, TNFRSF21, TNFRSF25, TNFRSF4, TNFRSF6B, TNFRSF8, TNFRSF9, TNFSF10, TNFSF11, TNFSF12, TNFSF12-TNFSF13, TNFSF13, TNFSF13B, TNFSF14, TNFSF15, TNFSF18, TNFSF4, TNFSF8, TNFSF9, TPO, XCL1, XCL2
Column: Table_2.XLSX-immune_signatures-Unnamed_4
Caption: pathway genes of immune signatures, pathways, and biological processes we analyzed are listed in **Supplementary Table S2**  Click here for additional data file

Genes (47): ADORA2A, BTLA, BTNL2, CD160, CD200, CD200R1, CD244, CD27, CD274, CD276, CD28, CD40, CD40LG, CD44, CD48, CD70, CD80, CD86, CTLA4, HAVCR2, HHLA2, ICOS, ICOSLG, IDO1, IDO2, KIR3DL1, LAG3, LAIR1, LGALS9, NRP1, PDCD1, PDCD1LG2, TIGIT, TMIGD2, TNFRSF14, TNFRSF18, TNFRSF25, TNFRSF4, TNFRSF8, TNFRSF9, TNFSF14, TNFSF15, TNFSF18, TNFSF4, TNFSF9, VSIR, VTCN1
Column: Table_2.XLSX-immune_signatures-Unnamed_6
Caption: pathway genes of immune signatures, pathways, and biological processes we analyzed are listed in **Supplementary Table S2**  Click here for additional data file

Genes (20): HFE, HLA-A, HLA-B, HLA-C, HLA-DMA, HLA-DMB, HLA-DOA, HLA-DOB, HLA-DPA1, HLA-DPB1, HLA-DQA1, HLA-DQA2, HLA-DQB1, HLA-DQB2, HLA-DRA, HLA-DRB1, HLA-DRB5, HLA-E, HLA-F, HLA-G
Column: Table_2.XLSX-immune_signatures-Unnamed_9
Caption: pathway genes of immune signatures, pathways, and biological processes we analyzed are listed in **Supplementary Table S2**  Click here for additional data file

Genes (15): CCL5, CD19, CD8B, CXCL10, CXCL13, CXCL9, GNLY, GZMB, IFNG, IL12A, IL12B, IRF1, PRF1, STAT1, TBX21
Column: Table_2.XLSX-immune_signatures-Unnamed_11
Caption: pathway genes of immune signatures, pathways, and biological processes we analyzed are listed in **Supplementary Table S2**  Click here for additional data file

Genes (9): CD68, CLEC5A, CYBB, FUCA1, GPNMB, HS3ST2, LGMN, MMP9, TM4SF19
Column: Table_2.XLSX-immune_signatures-Unnamed_12
Caption: pathway genes of immune signatures, pathways, and biological processes we analyzed are listed in **Supplementary Table S2**  Click here for additional data file

Genes (9): EVI2B, HSD17B11, KDM6B, MEGF9, MNDA, NLRP12, PADI4, SELL, TRANK1
Column: Table_2.XLSX-immune_signatures-Unnamed_15
Caption: pathway genes of immune signatures, pathways, and biological processes we analyzed are listed in **Supplementary Table S2**  Click here for additional data file

Genes (40): AIM2, ANXA1, BLNK, BST2, CCND1, CD14, CD276, CD44, CXCL10, CXCL9, HMOX1, ICAM1, IFIT1, IFIT2, IFIT3, IFITM3, IL1RN, IL33, ISG15, ITGA2, LGMN, MMP7, MX1, MX2, NOX1, OAS1, OAS2, OAS3, PLA2G2A, PLA2G2D, PLAT, PLAUR, PPARG, PTGES, REL, RETNLB, SCARB1, TIRAP, TLR2, TNFRSF12A
Column: Table_2.XLSX-immune_signatures-Unnamed_17
Caption: pathway genes of immune signatures, pathways, and biological processes we analyzed are listed in **Supplementary Table S2**  Click here for additional data file

Genes (10): CLEC4C, CXCR3, GZMB, IL3RA, IRF7, IRF8, LILRA4, PHEX, PLD4, PTCRA
Column: Table_2.XLSX-immune_signatures-Unnamed_18
Caption: pathway genes of immune signatures, pathways, and biological processes we analyzed are listed in **Supplementary Table S2**  Click here for additional data file

Genes (10): BTLA, CD160, CD244, CD274, CTLA4, HAVCR2, LAG3, LAIR1, TIGIT, VSIR
Column: Table_2.XLSX-immune_signatures-Unnamed_19
Caption: pathway genes of immune signatures, pathways, and biological processes we analyzed are listed in **Supplementary Table S2**  Click here for additional data file

Genes (13): CD2, CD226, CD27, CD28, CD40LG, ICOS, SLAMF1, TNFRSF18, TNFRSF25, TNFRSF4, TNFRSF8, TNFRSF9, TNFSF14
Column: Table_2.XLSX-immune_signatures-Unnamed_20
Caption: pathway genes of immune signatures, pathways, and biological processes we analyzed are listed in **Supplementary Table S2**  Click here for additional data file

Genes (8): CD38, CSF2, CTLA4, IFNG, IL12RB2, LTA, STAT4, TBX21
Column: Table_2.XLSX-immune_signatures-Unnamed_23
Caption: pathway genes of immune signatures, pathways, and biological processes we analyzed are listed in **Supplementary Table S2**  Click here for additional data file

Genes (6): CXCR6, GATA3, IL26, LAIR2, PMCH, SMAD2
Column: Table_2.XLSX-immune_signatures-Unnamed_24
Caption: pathway genes of immune signatures, pathways, and biological processes we analyzed are listed in **Supplementary Table S2**  Click here for additional data file

Genes (118): ACAP1, ARHGAP15, ARHGAP25, ARHGAP30, ARHGAP9, CCL5, CCR2, CCR7, CD2, CD247, CD27, CD28, CD38, CD3D, CD3E, CD3G, CD40, CD48, CD52, CD53, CD6, CD79A, CD86, CD8A, CFH, CFHR1, CLEC2D, CORO1A, CSF2RB, CST7, CYBB, DOCK11, DOCK2, DOK2, EVI2B, F5, FCRL3, FCRL5, FYB1, GIMAP4, GIMAP5, GIMAP6, GIMAP7, GLYR1, GPR171, GPR18, GPSM3, GZMK, HCLS1, HCST, ICOS, IFFO1, IKZF1, IL10RA, IL16, IL2RB, IL2RG, IL7R, INPP5D, IRF4, ITGA4, ITK, ITM2C, KLHL6, KLRD1, KLRK1, LAT, LAX1, LCK, LCP2, LILRB1, LPXN, LY9, MAL, MFNG, MPEG1, MS4A1, MS4A6A, MZB1, NCF4, NCKAP1L, NLRC3, P2RY8, PAG1, PARVG, PAX5, PIK3CD, PLAC8, PLEK, PRKCB, PRKCQ, PTPRC, PTPRCAP, PVRIG, RIPOR2, SASH3, SELL, SELPLG, SH2D1A, SIRPG, SIT1, SLAMF1, SLAMF6, SPNS1, STAT4, STK10, TARP, TBC1D10C, TBX21, TCL1A, THEMIS2, TIGIT, TNFRSF4, TRAF3IP3, TRAT1, VAMP5, XCL1, XCL2
Column: Table_2.XLSX-immune_signatures-Unnamed_25
Caption: pathway genes of immune signatures, pathways, and biological processes we analyzed are listed in **Supplementary Table S2**  Click here for additional data file

Genes (70): ACP5, ACSL4, ADAT2, ADPRH, AHCYL1, ANKRD10, BATF, BCL2L1, CADM1, CASP1, CCR8, CD177, CD274, CHRNA6, CHST2, CHST7, CSF1, CSF2RB, CTLA4, CTSC, ENTPD1, ERI1, ETV7, FKBP1A, GCNT1, GRSF1, HS3ST3B1, HSDL2, HTATIP2, ICOS, IKZF2, IL12RB2, IL1R1, IL1R2, IL21R, JAK1, KSR1, LAPTM4B, LAX1, LAYN, LEPROT, LIMA1, LTA, LY75, MAGEH1, NAB1, NDFIP2, NETO2, NFAT5, NFE2L3, NPTN, PTPRJ, RNF145, RRAGB, SLC35F2, SOCS2, SSH1, SSTR3, TFRC, THADA, TIGIT, TMEM184C, TMPRSS6, TMT1A, TNFRSF18, TNFRSF4, TRAF3, VDR, ZBTB38, ZNF282
Column: Table_2.XLSX-immune_signatures-Unnamed_26
Caption: pathway genes of immune signatures, pathways, and biological processes we analyzed are listed in **Supplementary Table S2**  Click here for additional data file

Genes (10): DDX4, IFIT1, IFIT2, IFIT3, IRF7, ISG20, MX1, MX2, RSAD2, TNFSF10
Column: Table_2.XLSX-immune_signatures-Unnamed_27
Caption: pathway genes of immune signatures, pathways, and biological processes we analyzed are listed in **Supplementary Table S2**  Click here for additional data file

Genes (107): ACTRT3, ADH5, ALX1, APLP1, ARMC9, ARMCX2, ASCC3, ATP11C, BBS9, BCKDHB, BMPR1A, BOD1, C14orf119, CCL26, CDC123, CDH6, CENPH, CENPI, CPSF3, DACT1, DCUN1D5, DDX1, DHX15, DIAPH3, DIMT1, DLGAP5, DNMT3B, DPH3, DTD1, EIF2AK4, EIF2B3, ERCC2, FANCB, FGF2, FST, FZD2, GBE1, GDF3, GNL2, GPR176, GPX8, HAS2, HAT1, HAUS1, HAUS6, HDAC2, HDX, HESX1, HMGA2, HTR7, IARS1, ICMT, IGF2BP1, INHBE, IPO5, KIF20A, KIF7, LIN28B, MED20, MIS18A, MMADHC, MRPL3, MSH6, MTHFD1L, MTHFD2, MTREX, MYCN, NMNAT2, NREP, ORC1, OSTC, PAICS, PDHB, PFAS, PLAA, PLRG1, RAB3B, RAD1, RARS1, RARS2, RIOK2, ROR1, RPF2, RRAS2, RTRAF, SAMM50, SEC11A, SIRAL1, SLC24A1, SLC25A3, SNRPD3, SNX8, SOHLH2, TBC1D16, TBCE, TET1, TEX10, TM2D2, TRIM24, TRNT1, TRPC4, UBE2K, UGGT2, UTP6, XPOT, XRCC5, XXYLT1
Column: Table_2.XLSX-biological_processes-Unnamed_1
Caption: pathway genes of immune signatures, pathways, and biological processes we analyzed are listed in **Supplementary Table S2**  Click here for additional data file

Genes (8): APEX1, APEX2, FEN1, PARP1, POLB, TDG, TDP1, UNG
Column: Table_2.XLSX-pathways-The_marker_of_pathways
Caption: pathway genes of immune signatures, pathways, and biological processes we analyzed are listed in **Supplementary Table S2**  Click here for additional data file

Genes (10): CUL5, ERCC1, ERCC2, ERCC4, ERCC5, ERCC6, POLE, POLE3, XPA, XPC
Column: Table_2.XLSX-pathways-Unnamed_1
Caption: pathway genes of immune signatures, pathways, and biological processes we analyzed are listed in **Supplementary Table S2**  Click here for additional data file

Genes (8): EXO1, MLH1, MLH3, MSH2, MSH3, MSH6, PMS1, PMS2
Column: Table_2.XLSX-pathways-Unnamed_2
Caption: pathway genes of immune signatures, pathways, and biological processes we analyzed are listed in **Supplementary Table S2**  Click here for additional data file

Genes (8): FANCA, FANCB, FANCC, FANCD2, FANCI, FANCL, FANCM, UBE2T
Column: Table_2.XLSX-pathways-Unnamed_3
Caption: pathway genes of immune signatures, pathways, and biological processes we analyzed are listed in **Supplementary Table S2**  Click here for additional data file

Genes (20): BARD1, BLM, BRCA1, BRCA2, BRIP1, EME1, GEN1, MRE11, MUS81, NBN, PALB2, RAD50, RAD51, RAD52, RBBP8, SLX1A, TOP3A, TP53BP1, XRCC2, XRCC3
Column: Table_2.XLSX-pathways-Unnamed_4
Caption: pathway genes of immune signatures, pathways, and biological processes we analyzed are listed in **Supplementary Table S2**  Click here for additional data file

Genes (8): LIG4, NHEJ1, POLL, POLM, PRKDC, XRCC4, XRCC5, XRCC6
Column: Table_2.XLSX-pathways-Unnamed_5
Caption: pathway genes of immune signatures, pathways, and biological processes we analyzed are listed in **Supplementary Table S2**  Click here for additional data file

Genes (5): POLN, POLQ, REV1, REV3L, SHPRH
Column: Table_2.XLSX-pathways-Unnamed_7
Caption: pathway genes of immune signatures, pathways, and biological processes we analyzed are listed in **Supplementary Table S2**  Click here for additional data file

Genes (9): ATM, ATR, ATRIP, CHEK1, CHEK2, MDC1, RNMT, TOPBP1, TREX1
Column: Table_2.XLSX-pathways-Unnamed_8
Caption: pathway genes of immune signatures, pathways, and biological processes we analyzed are listed in **Supplementary Table S2**  Click here for additional data file

Genes (136): ACTB, ACTG1, AIFM1, AKT1, AKT2, AKT3, APAF1, ATF4, ATM, BAD, BAK1, BAX, BBC3, BCL2, BCL2A1, BCL2L1, BCL2L11, BID, BIRC2, BIRC3, BIRC5, CAPN1, CAPN2, CASP10, CASP12, CASP2, CASP3, CASP6, CASP7, CASP8, CASP9, CFLAR, CHUK, CSF2RB, CTSB, CTSC, CTSD, CTSF, CTSH, CTSK, CTSL, CTSO, CTSS, CTSV, CTSW, CTSZ, CYCS, DAB2IP, DAXX, DDIT3, DFFA, DFFB, DIABLO, EIF2AK3, EIF2S1, ENDOG, ERN1, FADD, FAS, FASLG, FOS, GADD45A, GADD45B, GADD45G, GZMB, HRAS, HRK, HTRA2, IKBKB, IKBKG, IL3, IL3RA, ITPR1, ITPR2, ITPR3, JUN, KRAS, LMNA, LMNB1, LMNB2, MAP2K1, MAP2K2, MAP3K14, MAP3K5, MAPK1, MAPK10, MAPK3, MAPK8, MAPK9, MCL1, NFKB1, NFKBIA, NGF, NRAS, NTRK1, PARP1, PARP2, PARP3, PARP4, PDPK1, PIDD1, PIK3CA, PIK3CB, PIK3CD, PIK3R1, PIK3R2, PIK3R3, PMAIP1, PRF1, PTPN13, RAF1, RELA, RIPK1, SEPTIN4, SPTA1, SPTAN1, TNF, TNFRSF10A, TNFRSF10B, TNFRSF1A, TNFSF10, TP53, TP53AIP1, TRADD, TRAF1, TRAF2, TUBA1A, TUBA1B, TUBA1C, TUBA3C, TUBA3D, TUBA3E, TUBA4A, TUBA8, TUBAL3, XIAP
Column: Table_2.XLSX-pathways-Unnamed_9; Table_2.XLSX-pathways-Unnamed_15
Caption: pathway genes of immune signatures, pathways, and biological processes we analyzed are listed in **Supplementary Table S2**  Click here for additional data file

Genes (240): ADCY1, ADCY2, ADCY3, ADCY4, ADCY7, ADCY8, ADCY9, ADORA2A, ADORA2B, ADRA1A, ADRA1B, ADRA1D, ADRB1, ADRB2, ADRB3, AGTR1, ASPH, ATP2A1, ATP2A2, ATP2A3, ATP2B1, ATP2B2, ATP2B3, ATP2B4, AVPR1A, AVPR1B, BDKRB1, BDKRB2, CACNA1A, CACNA1B, CACNA1C, CACNA1D, CACNA1E, CACNA1F, CACNA1G, CACNA1H, CACNA1I, CACNA1S, CALM1, CALM2, CALM3, CALML3, CALML4, CALML5, CALML6, CAMK1, CAMK1D, CAMK1G, CAMK2A, CAMK2B, CAMK2D, CAMK2G, CAMK4, CASQ1, CASQ2, CCKAR, CCKBR, CD38, CHRM1, CHRM2, CHRM3, CHRM5, CHRNA7, CXCR4, CYSLTR1, CYSLTR2, DRD1, DRD5, EDNRA, EDNRB, EGF, EGFR, ERBB2, ERBB3, ERBB4, F2R, FGF1, FGF10, FGF16, FGF17, FGF18, FGF19, FGF2, FGF20, FGF21, FGF22, FGF23, FGF3, FGF4, FGF5, FGF6, FGF7, FGF8, FGF9, FGFR1, FGFR2, FGFR3, FGFR4, FLT1, FLT4, GDNF, GNA11, GNA14, GNA15, GNAL, GNAQ, GNAS, GRIN1, GRIN2A, GRIN2C, GRIN2D, GRM1, GRM5, GRPR, HGF, HRC, HRH1, HRH2, HTR2A, HTR2B, HTR2C, HTR4, HTR5A, HTR6, HTR7, IGH, ITPKA, ITPKB, ITPKC, ITPR1, ITPR2, ITPR3, KDR, LHCGR, LTB4R2, MCOLN1, MCOLN2, MCOLN3, MCU, MET, MST1, MST1R, MYLK, MYLK2, MYLK3, MYLK4, NGF, NOS1, NOS2, NOS3, NTRK1, NTRK2, NTRK3, NTSR1, ORAI1, ORAI2, ORAI3, OXTR, P2RX1, P2RX2, P2RX3, P2RX4, P2RX5, P2RX6, P2RX7, PDE1A, PDE1B, PDE1C, PDGFA, PDGFB, PDGFC, PDGFD, PDGFRA, PDGFRB, PHKA1, PHKA2, PHKB, PHKG1, PHKG2, PLCB1, PLCB2, PLCB3, PLCB4, PLCD1, PLCD3, PLCD4, PLCE1, PLCG1, PLCG2, PLCZ1, PLN, PPIF, PPP3CA, PPP3CB, PPP3CC, PPP3R1, PPP3R2, PRKACA, PRKACB, PRKACG, PRKCA, PRKCB, PRKCG, PTAFR, PTGER1, PTGER3, PTGFR, PTK2B, RET, RYR1, RYR2, RYR3, SLC25A31, SLC25A4, SLC25A5, SLC25A6, SLC8A1, SLC8A2, SLC8A3, SPHK1, SPHK2, STIM1, STIM2, TACR1, TACR2, TACR3, TBXA2R, TNNC1, TNNC2, TPCN1, TPCN2, TRDN, TRHR, VDAC1, VDAC2, VDAC3, VEGFA, VEGFB, VEGFC, VEGFD
Column: Table_2.XLSX-pathways-Unnamed_10
Caption: pathway genes of immune signatures, pathways, and biological processes we analyzed are listed in **Supplementary Table S2**  Click here for additional data file

Genes (294): AKT1, AKT2, AKT3, ANGPT1, ANGPT2, ANGPT4, ARAF, AREG, ARRB1, ARRB2, ATF2, ATF4, BDNF, BRAF, CACNA1A, CACNA1B, CACNA1C, CACNA1D, CACNA1E, CACNA1F, CACNA1G, CACNA1H, CACNA1I, CACNA1S, CACNA2D1, CACNA2D2, CACNA2D3, CACNA2D4, CACNB1, CACNB2, CACNB3, CACNB4, CACNG1, CACNG2, CACNG3, CACNG4, CACNG5, CACNG6, CACNG7, CACNG8, CASP3, CD14, CDC25B, CDC42, CHUK, CRK, CRKL, CSF1, CSF1R, DAXX, DDIT3, DUSP1, DUSP10, DUSP16, DUSP2, DUSP3, DUSP4, DUSP5, DUSP6, DUSP7, DUSP8, DUSP9, ECSIT, EFNA1, EFNA2, EFNA3, EFNA4, EFNA5, EGF, EGFR, ELK1, ELK4, EPHA2, ERBB2, ERBB3, ERBB4, EREG, FAS, FASLG, FGF1, FGF10, FGF16, FGF17, FGF18, FGF19, FGF2, FGF20, FGF21, FGF22, FGF23, FGF3, FGF4, FGF5, FGF6, FGF7, FGF8, FGF9, FGFR1, FGFR2, FGFR3, FGFR4, FLNA, FLNB, FLNC, FLT1, FLT3, FLT3LG, FLT4, FOS, GADD45A, GADD45B, GADD45G, GNA12, GNG12, GRB2, HGF, HRAS, HSPA1A, HSPA1B, HSPA1L, HSPA2, HSPA6, HSPA8, HSPB1, IGF1, IGF1R, IGF2, IKBKB, IKBKG, IL1A, IL1B, IL1R1, IL1RAP, INS, INSR, IRAK1, IRAK4, JMJD7-PLA2G4B, JUN, JUND, KDR, KIT, KITLG, KRAS, LAMTOR3, MAP2K1, MAP2K2, MAP2K3, MAP2K4, MAP2K5, MAP2K6, MAP2K7, MAP3K1, MAP3K11, MAP3K12, MAP3K13, MAP3K14, MAP3K2, MAP3K20, MAP3K3, MAP3K4, MAP3K5, MAP3K6, MAP3K7, MAP3K8, MAP4K1, MAP4K2, MAP4K3, MAP4K4, MAPK1, MAPK10, MAPK11, MAPK12, MAPK13, MAPK14, MAPK3, MAPK7, MAPK8, MAPK8IP1, MAPK8IP2, MAPK8IP3, MAPK9, MAPKAPK2, MAPKAPK3, MAPKAPK5, MAPT, MAX, MECOM, MEF2C, MET, MKNK1, MKNK2, MRAS, MYC, MYD88, NF1, NFATC1, NFATC3, NFKB1, NFKB2, NGF, NGFR, NLK, NR4A1, NRAS, NTF3, NTF4, NTRK1, NTRK2, PAK1, PAK2, PDGFA, PDGFB, PDGFC, PDGFD, PDGFRA, PDGFRB, PGF, PLA2G4A, PLA2G4B, PLA2G4C, PLA2G4D, PLA2G4E, PLA2G4F, PPM1A, PPM1B, PPP3CA, PPP3CB, PPP3CC, PPP3R1, PPP3R2, PPP5C, PRKACA, PRKACB, PRKACG, PRKCA, PRKCB, PRKCG, PTPN5, PTPN7, PTPRR, RAC1, RAC2, RAC3, RAF1, RAP1A, RAP1B, RAPGEF2, RASA1, RASA2, RASGRF1, RASGRF2, RASGRP1, RASGRP2, RASGRP3, RASGRP4, RELA, RELB, RPS6KA1, RPS6KA2, RPS6KA3, RPS6KA4, RPS6KA5, RPS6KA6, RRAS, RRAS2, SOS1, SOS2, SRF, STK3, STK4, STMN1, TAB1, TAB2, TAOK1, TAOK2, TAOK3, TEK, TGFA, TGFB1, TGFB2, TGFB3, TGFBR1, TGFBR2, TNF, TNFRSF1A, TP53, TRADD, TRAF2, TRAF6, VEGFA, VEGFB, VEGFC, VEGFD
Column: Table_2.XLSX-pathways-Unnamed_11
Caption: pathway genes of immune signatures, pathways, and biological processes we analyzed are listed in **Supplementary Table S2**  Click here for additional data file

Genes (167): APC, APC2, AXIN1, AXIN2, BAMBI, BTRC, CACYBP, CAMK2A, CAMK2B, CAMK2D, CAMK2G, CBY1, CCN4, CCND1, CCND2, CCND3, CER1, CHD8, CREBBP, CSNK1A1, CSNK1A1L, CSNK1E, CSNK2A1, CSNK2A2, CSNK2A3, CSNK2B, CTBP1, CTBP2, CTNNB1, CTNNBIP1, CTNND2, CUL1, CXXC4, DAAM1, DAAM2, DKK1, DKK2, DKK4, DVL1, DVL2, DVL3, EP300, FBXW11, FOSL1, FRAT1, FRAT2, FRZB, FZD1, FZD10, FZD2, FZD3, FZD4, FZD5, FZD6, FZD7, FZD8, FZD9, GPC4, GSK3B, INVS, JUN, LEF1, LGR4, LGR5, LGR6, LRP5, LRP6, MAP3K7, MAPK10, MAPK8, MAPK9, MMP7, MYC, NFATC1, NFATC2, NFATC3, NFATC4, NKD1, NKD2, NLK, NOTUM, PLCB1, PLCB2, PLCB3, PLCB4, PORCN, PPARD, PPP3CA, PPP3CB, PPP3CC, PPP3R1, PPP3R2, PRICKLE1, PRICKLE2, PRICKLE3, PRICKLE4, PRKACA, PRKACB, PRKACG, PRKCA, PRKCB, PRKCG, PSEN1, RAC1, RAC2, RAC3, RBX1, RHOA, RNF43, ROCK2, ROR1, ROR2, RSPO1, RSPO2, RSPO3, RSPO4, RUVBL1, RYK, SENP2, SERPINF1, SFRP1, SFRP2, SFRP4, SFRP5, SIAH1, SKP1, SMAD3, SMAD4, SOST, SOX17, TBL1X, TBL1XR1, TBL1Y, TCF7, TCF7L1, TCF7L2, TLE1, TLE2, TLE3, TLE4, TLE6, TLE7, TP53, TPTEP2-CSNK1E, VANGL1, VANGL2, WIF1, WNT1, WNT10A, WNT10B, WNT11, WNT16, WNT2, WNT2B, WNT3, WNT3A, WNT4, WNT5A, WNT5B, WNT6, WNT7A, WNT7B, WNT8A, WNT8B, WNT9A, WNT9B, ZNRF3
Column: Table_2.XLSX-pathways-Unnamed_12
Caption: pathway genes of immune signatures, pathways, and biological processes we analyzed are listed in **Supplementary Table S2**  Click here for additional data file

Genes (78): B2M, CALR, CANX, CD4, CD74, CD8A, CD8B, CD8B2, CIITA, CREB1, CTSB, CTSL, CTSS, HLA-A, HLA-B, HLA-C, HLA-DMA, HLA-DMB, HLA-DOA, HLA-DOB, HLA-DPA1, HLA-DPB1, HLA-DQA1, HLA-DQA2, HLA-DQB1, HLA-DRA, HLA-DRB1, HLA-DRB3, HLA-DRB4, HLA-DRB5, HLA-E, HLA-F, HLA-G, HSP90AA1, HSP90AB1, HSPA1A, HSPA1B, HSPA1L, HSPA2, HSPA4, HSPA5, HSPA6, HSPA8, IFI30, IFNG, KIR2DL1, KIR2DL2, KIR2DL3, KIR2DL4, KIR2DL5A, KIR2DS1, KIR2DS2, KIR2DS3, KIR2DS4, KIR2DS5, KIR3DL1, KIR3DL2, KIR3DL3, KLRC1, KLRC2, KLRC3, KLRC4, KLRD1, LGMN, NFYA, NFYB, NFYC, PDIA3, PSME1, PSME2, PSME3, RFX5, RFXANK, RFXAP, TAP1, TAP2, TAPBP, TNF
Column: Table_2.XLSX-pathways-Unnamed_13
Caption: pathway genes of immune signatures, pathways, and biological processes we analyzed are listed in **Supplementary Table S2**  Click here for additional data file

Genes (30): AKT3, ALK, CD274, CHUK, EGF, EGFR, FOS, HIF1A, HRAS, IFNG, IFNGR1, JAK1, MAP2K1, MAPK1, MTOR, MYD88, NFATC1, NFKB1, NFKBIA, PIK3CA, PTEN, RAF1, RPS6KB1, STAT1, TEP1, TICAM1, TICAM2, TIRAP, TLR9, TRAF6
Column: Table_2.XLSX-pathways-Unnamed_14
Caption: pathway genes of immune signatures, pathways, and biological processes we analyzed are listed in **Supplementary Table S2**  Click here for additional data file

Genes (162): AKT1, AKT2, AKT3, AOX1, BCL2, BCL2L1, CCND1, CCND2, CCND3, CDKN1A, CISH, CNTF, CNTFR, CREBBP, CRLF2, CSF2, CSF2RA, CSF2RB, CSF3, CSF3R, CSH1, CSH2, CTF1, EGF, EGFR, EP300, EPO, EPOR, FHL1, GFAP, GH1, GH2, GHR, GRB2, HRAS, IFNA1, IFNA10, IFNA13, IFNA14, IFNA16, IFNA17, IFNA2, IFNA21, IFNA4, IFNA5, IFNA6, IFNA7, IFNA8, IFNAR1, IFNAR2, IFNB1, IFNE, IFNG, IFNGR1, IFNGR2, IFNK, IFNL1, IFNL2, IFNL3, IFNLR1, IFNW1, IL10, IL10RA, IL10RB, IL11, IL11RA, IL12A, IL12B, IL12RB1, IL12RB2, IL13, IL13RA1, IL13RA2, IL15, IL15RA, IL17D, IL19, IL2, IL20, IL20RA, IL20RB, IL21, IL21R, IL22, IL22RA1, IL22RA2, IL23A, IL23R, IL24, IL27RA, IL2RA, IL2RB, IL2RG, IL3, IL3RA, IL4, IL4R, IL5, IL5RA, IL6, IL6R, IL6ST, IL7, IL7R, IL9, IL9R, IRF9, JAK1, JAK2, JAK3, LEP, LEPR, LIF, LIFR, MCL1, MPL, MTOR, MYC, OSM, OSMR, PDGFA, PDGFB, PDGFRA, PDGFRB, PIAS1, PIAS2, PIAS3, PIAS4, PIK3CA, PIK3CB, PIK3CD, PIK3R1, PIK3R2, PIK3R3, PIM1, PRL, PRLR, PTPN11, PTPN2, PTPN6, RAF1, SOCS1, SOCS2, SOCS3, SOCS4, SOCS5, SOCS6, SOCS7, SOS1, SOS2, STAM, STAM2, STAT1, STAT2, STAT3, STAT4, STAT5A, STAT5B, STAT6, THPO, TSLP, TYK2
Column: Table_2.XLSX-pathways-Unnamed_16
Caption: pathway genes of immune signatures, pathways, and biological processes we analyzed are listed in **Supplementary Table S2**  Click here for additional data file

Paper: PMC9531689
